Paper: PMC12638823
Gene lists read by software from the paper's tables and supplementary files (Rummagene). Names were converted to human gene symbols, whatever the organism studied; row order is not kept.

Column: 41419_2025_8142_MOESM2_ESM.docx-2-Primer_name
Genes (6): ATG10 ATG2B ATG7 PRKAA2 PRKN SQSTM1
